Paper: PMC8171402 (part 2 of 2)
Gene lists read by software from the paper's tables and supplementary files (Rummagene). Names were converted to human gene symbols, whatever the organism studied; row order is not kept.

Column: Data_Sheet_3.xlsx-SCLCs-Gene
Genes (1756): ZNF655, NRP2, CREBZF, TPM1, RPA3, AP5Z1, TPM3, PRXL2A, TUBB, YWHAH, EDN1, PHLDA1, ID2, RCN1, CLMP, PNRC1, RSL1D1, ENC1, KIF20B, G3BP1, MAP4K4, TMED1, TRIP13, TUBB4B, SUGP2, ITGB1, PLIN2, TCF4, PCMTD1, DDIT3, MFAP4, MRPL32, CLNS1A, SGIP1, BCAM, ID1, DDOST, LIMS1, HNRNPA1, IL1B, LSAMP, PLSCR4, CCDC14, NUCB1, HNRNPR, CENPV, CD14, CTSL, HDAC2, PCMT1, NT5E, MYC, HLA-B, SERPINH1, ANKLE2, EMILIN1, PABPN1, CTHRC1, SET, ANXA6, RPL3, TMBIM6, DPP7, SYNCRIP, MSMO1, SEC11C, HEXB, CDCA5, IPO5, UXS1, DYNLL1, COL18A1, FOXF1, CCNL2, SSR2, BPGM, SCN8A, LGALS3BP, SRPRB, TGFB1I1, STAT2, TPRKB, KIF5B, SEMA3A, RHOB, ACTG1, WDR1, SON, CASP1, FOXD1, MYOCD, CENPK, CLSPN, RPS9, COL5A1, ID3, IL24, VPS13A, GAS6, AKR1B1, C11orf96, LGALS1, HNRNPD, RAMP1, AFAP1, NRG1, ILF2, CD9, DDX17, PLK2, NUF2, CXCL3, HMGA2, ABRACL, FNBP4, GLCCI1, MARCKS, DLK1, ARFGAP1, RPS16, MYH10, TPM2, SELENOS, BEX3, TTC14, RPL28, SYNPO2, TECR, BPNT2, PLAU, VDAC3, MYCT1, SERPING1, CCK, MRPS6, TOP1, RHOU, VAPA, ARPC5, GLIPR2, SGO2, XPO1, SRSF10, SREK1, RPS4Y1, NECTIN2, ODF2L, LDHB, RUNX1, CLIC1, CPEB4, IFT25, SLC38A2, CD151, FBXO5, CNN1, RDH10, CPD, XRN2, SNRPN, ARID5B, CLK1, BICD1, NR2F2, GPX4, SLC16A3, RCN2, NUPR1, CARHSP1, MDK, PDLIM3, RPL7, C12orf75, METRNL, DLGAP5, MXRA7, YWHAQ, RACK1, ACADVL, NUDT1, CCDC68, GYPC, KLF7, FILIP1L, BUB3, CCNL1, ARHGEF10, FLNA, IFIH1, PLOD2, RPS3, MSRB2, CCL2, GSTO1, SQOR, ERO1A, CDK1, CRYAB, LTBP1, RPL35A, GJA1, CCDC71L, NDFIP1, PTMS, CLDN11, FUS, ECT2, SPDL1, GPX3, IRS2, EFEMP2, VPS53, SLC7A2, LAPTM4A, ENG, APLP2, ACTR3, ERP29, AVPI1, COXFA4L2, SLC2A4RG, SACK1D, NPTN, SLC40A1, HNRNPAB, GPX8, TMEM109, APMAP, RER1, BMPER, CHPF, OTUD7B, CNIH1, MAP1B, SNRPD3, ETS2, DDX39B, TMX4, EGR1, NUCB2, DNAJC9, RPL34, JUNB, ANGPT1, GNG5, CCDC80, MZF1, RPL13A, FADS1, SLC17A9, MPZL1, MSRB3, RTN3, RFC4, TPX2, FGFR1OP2, SFT2D1, DRAM1, PPA1, PDZRN3, VEGFA, FBN1, LIF, POC1A, TM2D1, STC1, XBP1, SFRP1, CST2, FAM174A, PCYOX1, LMAN2, DEK, SLC25A36, HYAL2, YPEL3, EHBP1L1, DAB2, ASPM, CREB5, COL3A1, PHLDB2, TIMP2, LRPAP1, ERLEC1, SETX, FIBIN, TMCO1, PRDX4, TNFRSF21, PTTG1IP, SOX17, ZNF638, TMED7, BASP1, KCTD20, CENPX, NUDC, MLEC, P4HA3, SOX4, FN1, ITM2C, TUBA1C, KIF2C, SPON2, IFI27L1, COL4A6, TANC2, ATP1B1, DDAH2, RASL11A, COLEC10, TWIST2, ABCA6, CDH2, PDK1, ATP2C1, CXCR4, IFRD1, SNAP25, RPRD1B, RPL39, ATP1B3, FXYD5, GPNMB, NAMPT, NUFIP2, NPEPPS, CKAP2, CDC42EP5, TREM1, GK, FSCN1, RPL23A, LOXL2, SAMD4A, PRSS12, CCT5, RASD1, TMEM106C, SCG5, HSPB6, CST3, RTN4, LUC7L3, SMIM3, PAICS, GABBR1, ARHGDIA, PRSS23, SPAG5, ALG5, PIGT, SLC25A37, TSC22D1, CALR, DSTN, EMP3, PPIB, BCAP29, CBX5, AHR, FMOD, PSMD2, CXCL12, LUC7L, PDGFRA, MELK, RBM39, HP1BP3, ARHGAP5, OCIAD1, DGKH, PTMA, ADAM9, SSR3, CRISPLD2, CYB5A, AGO3, COL27A1, PTGFRN, GPX1, PIAS2, FKBP7, SQSTM1, RPS27A, AGTRAP, NDRG1, SERBP1, LTBP2, PCNX4, PRRX1, AXL, PCBP2, FTH1, SRPX, FCGRT, SPRY1, SFPQ, ARL17A, ABHD17C, SORT1, ASH1L, CAPZB, HLA-E, MZT1, PRC1, C1GALT1C1, PLP2, ZNF292, RSRP1, LOX, CTSB, CCL7, OLFML3, MINPP1, TMEM160, SURF4, RORA, HOXB7, ZNF605, NFATC4, TAGLN, TLN1, MINDY2, STEAP2, CTSC, TEAD1, COL8A1, VGLL3, EZR, POGZ, TIA1, CD200, NDUFB11, TPM4, KRT18, TYMP, CALU, YIPF5, SMARCD3, RPS8, GNAI1, ZMIZ2, HSPD1, DNAJC2, TXNRD1, CFLAR, USP1, RBM3, PAPPA, KLF13, DDAH1, CDKN1A, RIPOR3, SMC4, RPS12, HMGB1, NPC2, IL1R1, NDUFAB1, KPNB1, PITX2, YWHAB, CAMK2N1, MICOS10, LASP1, WIPI1, CARS2, RASIP1, SLC39A6, FBLN1, UBE2S, PLK1, QPCT, CANX, HNRNPM, LAMB1, EHD2, EIF1AX, APOE, UBE2T, DST, ITGB5, TNS1, TNRC6A, CHI3L2, ADGRL4, ENO2, NCAPG2, KCNMB4, HYI, RBM25, ZMYM2, MMD, MTCH1, CAMLG, GGNBP2, DYNLT1, SEC62, TIMP1, MYL12B, POLR2L, NUCKS1, CIT, CENPF, NREP, CEBPB, TSC22D4, CBR3, ATP1A1, EMC9, IPO7, ITPRIP, FAT1, SAR1B, LSM6, TCEAL4, TXNDC12, POU2F2, MYSM1, CSRP2, EFEMP1, ATXN7, HMGA1, IFITM3, SLC39A10, RRAS, PGP, CLIC4, PAWR, ARID3A, ZNF503, MORF4L2, ADAM19, LMO3, SH3BGRL3, GGH, KDELR3, SERPINE1, NDUFC2, RBP1, MEST, CDC42EP3, PDGFRL, KCTD16, MT1X, SAE1, PPP1R15A, HSD11B1, FOXM1, ANGPTL4, MEIS2, PCSK7, TM9SF2, TGFBI, FSTL1, ITGA2, PDPN, KDELR2, ANAPC11, CDCA8, KNSTRN, DDX39A, CHCHD2, CD82, F3, CALCOCO1, CXCL5, IL6ST, EGFR, RPL29, DPYSL3, CBLB, CAV2, TRAF5, CNN2, UFM1, PSD3, TYRP1, ZNF721, TRA2B, RAN, PTGS2, FLNB, DAAM1, PLAUR, RPL26, AHNAK, CPE, HSPA2, NNMT, ITGA1, UBE2N, RPL4, RAB3B, AREG, TIMP3, SELENOK, SGK1, H2AX, EMC3, PXDN, VEGFC, LMO7, C1QBP, TGM2, MARCKSL1, P4HTM, POLD2, IL32, PTS, TMEM176B, NTM, GBE1, RSPO3, ATAD2, ACTN4, THBS2, NAA38, NETO2, PMEPA1, WSB1, CLMB, RPS27, NFKBIZ, RNF217, ZRANB2, SH3PXD2A, SAA1, HAT1, VPS29, JUN, CD164, DNMT1, BCO2, COL4A1, PABPC1, ST3GAL1, VMO1, SIRAL2, ARHGDIB, FAM3C, GAK, CAVIN1, CFL2, CAPN2, COMT, TMEM59, ITGA5, GNB2, TM9SF3, PPP1R14B, AOPEP, SSR4, ANPEP, CD44, AURKB, KTN1, ACTG2, CCDC34, GNAI2, RFC2, PRKAR2B, HOMER3, NDUFA13, HHIP, PRDX3, SULF2, SLC5A3, MYO9B, CCND2, SRSF7, EIF5A, CD248, IFI27, PRKDC, GAPDH, CFL1, SELENOW, SLC3A2, IMPA2, RACGAP1, NQO1, FSTL3, TNFRSF11B, FGF7, ENDOG, AKAP12, DAD1, LURAP1L, IQGAP1, LUM, RHEB, GPAM, ZNF587, EREG, ARRDC3, DEGS1, TFRC, HMGN2, BMP2, LMNA, LRP10, SLC16A10, FHL1, RANGAP1, PDK4, PSAP, TGIF1, DCBLD2, LSM7, S100A6, SETD5, CNPY2, PAM, LSM8, JPT1, BICC1, MAN1A1, JCAD, SPHK1, PGK1, PLEKHO1, BAX, DHFR, HM13, SLC75A1, ATP6V0E1, CTSZ, FHL2, CTSF, RDX, PHF21A, TMEM165, EMC4, MFAP5, NAV1, CMC2, HLA-A, MSN, ANKZF1, NCSTN, SEC61B, INPPL1, RND3, LPXN, GTSE1, NISCH, BCL2L12, TOR1A, GREM1, NUDT4, MAPRE1, NSD2, TACC3, GRN, CERCAM, TGFBR1, TMBIM4, ATP5MG, HAND2, MGST1, FARP1, KIF4A, ISOC1, SNRPB, SSR1, MLXIP, SQLE, UBE2G2, PPIC, ANTXR2, H4C3, LGALS3, KRT10, LAYN, TSPAN13, VMP1, CDCP1, DARS1, TOP2A, RCAN1, ARL4A, RRM1, SLX9, OGA, PIMREG, CD46, H3-3A, SAP30, SEPTIN2, SELENOF, CENPQ, ACTA2, KIAA1217, NOP53, SHCBP1, CDC25B, PCLAF, MYADM, PLD3, CALD1, CALM3, TMSB4X, ANLN, MAZ, MANF, CTTN, AURKA, CEP55, ODC1, VASN, POSTN, HNRNPA2B1, MT1E, NME4, SPTBN1, ZWINT, CSRP1, D2HGDH, EXT1, SEC11A, LRRC17, SNRPD1, EBPL, BUB1, FBXO22, STING1, KRTCAP2, GOLGA3, RSL24D1, CLEC11A, IGF2, SNRPF, THY1, EIF3H, SIVA1, HSPG2, METTL9, HOXC6, SMS, H2AZ1, JAK1, TMEM205, POLK, DUSP4, UBXN4, SPCS1, HMGB3, COL11A1, TSPO, MKI67, LMCD1, DNAJC1, COL1A1, GNG11, SAA2, TWSG1, TNFRSF12A, CTSA, NT5DC2, MTDH, CCDC57, NPM1, WLS, JAGN1, ENO1, NFAT5, TCP1, TUBA1B, MMP1, MYH9, DPYSL2, HERC4, SETD2, LMAN1, DBF4, ARL6IP5, SMC2, GCLM, EPAS1, CD55, LSM5, ALYREF, IKBKB, POP7, FAM111A, NFE2L2, TMEM88, GOLGA8B, COL6A2, SLC25A5, DDIT4, ATP2A2, NABP1, MFGE8, CHI3L1, ANXA1, SRP9, PDCD6, RPS27L, TUFM, LAMC1, COXFA4, STOM, CKLF, CCPG1, RPN2, PTAR1, TMED9, HSPB1, ATP6V1G1, HEG1, GADD45B, CD81, IL33R, PDIA6, DUT, MGLL, SH3GLB1, CENPA, CDT1, SYNM, ATRAID, KRT7, MID1, COX8A, SARAF, NCAPG, ACTB, GLRX, HSBP1L1, NUCLEOLIN, HERPUD1, SLC9D1, PKM, MFAP2, GINM1, ENAH, PTPRN, SDF2, PARP1, ADM, FOS, IGFBP6, SULF1, MYLK, NAA20, DNAJB9, BTG1, SRSF11, CKS1B, IL33, CDK5RAP3, ADAMTS1, FANCI, ALDH2, TK1, HOXB6, NDNF, OSTC, DNAJB11, COL12A1, GALNT2, ULK1, STEAP1, PALLD, CTSK, ACTR2, VSIR, FABP5, SLC16A4, FAU, HJURP, DDRGK1, RARRES2, UPP1, SPARC, TBX2, TMEM147, SDC4, EEF2, CSF3, BANF1, MBNL1, EPC1, PTK7, ACSL1, MXRA8, RPL30, IL13RA2, IGFBP4, HOXB3, VGLL4, PBK, GPC3, IER3, TBX3, CDKN3, RPL6, HELLS, DBI, RBM6, EDNRB, SMG1, ITM2B, COX4I1, ISG15, ASAH1, KPNA2, ACKR3, CKAP4, F2R, CXCL8, GNPTAB, SYPL1, B4GAT1, NPR3, MAGOHB, CCDC47, RAB31, MKLN1, S100A4, SRRM2, EDIL3, SNCA, NFIL3, MACF1, CEMIP, NACA, STC2, SNRNP70, NDUFA2, ATP5F1A, PRRX2, OGT, CYBA, RPS5, LMOD1, LTAP1, SGO1, VAMP5, HMGB2, TRAM1, DNAJC3, STARD4, CUTA, CACYBP, SH3BGRL, SUMO2, WWTR1, APP, ERRFI1, CIRBP, S100A16, BEX4, CACNG8, EIF1B, DEPP1, SAT1, DNAJA1, SHPRH, BSDC1, HAS2, KIF11, BCL2A1, RPS2, FUT8, TPI1, TOMM20, DKK3, FAM133B, B2M, PPIA, SEC63, CFH, RPL36AL, ATP6V0B, LRR1, CIP2A, FAM89A, GGA1, ERP44, MYDGF, SLC1A5, CDCA3, PHLDA2, CHRM2, MIS18BP1, HNRNPF, PCNA, NME3, MMP2, MGP, IFI27L2, RPL39L, RAI14, YWHAZ, COLEC12, EMP2, NDUFB4, KNL1, CYB5R3, ITGA11, COL1A2, MIB2, UQCC2, CDC37, HSP90B1, H3-3B, KDELR1, RPL10, MYO10, NUP37, IDH2, GPATCH8, ATP6AP2, IL6, BBLN, TMEM14C, UBXN1, PLAT, ADD3, PDIA3, NCOA7, PON2, SMOX, RPL18, UCHL1, MGST2, HINT1, OS9, TFPI, YIPF6, TPBG, RPS14, KHDRBS1, DCN, UBE2C, RAB2A, RRM2, RAET1G, PSMG2, FLT1, CCDC69, PGAM1, SLC2A1, TRPA1, CIBAR1, MAML2, ERGIC2, MAP3K20, ITGAV, BRWD1, AMIGO2, NFATC2IP, NCAPD2, DBNL, GTF2I, HMGN1, TUBA1A, RPL7A, CYCS, PSMC3, RPL14, FBXO32, IRAK3, GAREM1, ANGPTL2, ARHGAP11A, CCND1, PPP1R3C, SLC46A3, TTK, LAMA4, KIF22, ATP5MC2, ADAMTS6, RPL41, TGOLN2, NDUFA12, KCNMA1, CRTAP, FAM20C, TMED2, TMEM45A, SELENOP, PLPP4, ATXN1, VCAN, CCNB1, SYNGR1, RPL12, AP1S2, RBM5, ACSL3, PTN, DSEL, CEBPD, SNRPG, STAU1, MDH1, CDKN2A, CRIM1, MCTP2, QSOX1, IGF1, ANXA5, EGFL7, NFIB, HTRA1, XRCC6, C3, CD99, RPS19, TNC, GFPT2, EPRS1, AFF4, SRSF3, DEPDC1, SPG7, CCDC85B, PLS3, OST4, DTYMK, SLC26A6, IGFBP3, DIAPH3, RBMS1, RHOA, MTHFS, RABAC1, ATXN2, RNF13, BDNF, WFDC1, YIPF3, APEX1, DNAJC15, COL5A2, COX20, COTL1, ST13, COL7A1, CDH11, ANAPC5, PRP4K, SCN1B, DYNC2I2, TRIOBP, PF4V1, SPTSSA, LENG8, CELF2, C1R, BCAP31, MAGED2, HSP90AA1, PPP1R12C, EIF4G1, BNIP3L, SDCBP, TEX264, EEF1B2, COMMD4, DIXDC1, GLIPR1, NDN, PPP1R10, TRABD, C1S, CXCL6, S100A10, CXCL14, LIMA1, PLPP3, SERPINE2, C2CD4B, PHC3, VCL, PRMT1, LSM4, AKAP9, TMED5, NFKBIA, MBD4, PTGS1, CENPM, SGCE, ADGRL2, MYL9, TPT1, COL6A3, MCRIP1, KLHL36, ST6GALNAC5, C2CD4A, E2F1, LEPROT, TROAP, RPS10, XYLT1, BCL9L, RPS7, PDLIM2, PRDX6, PTX3, P3H1, RTL8C, H6PD, PFKP, THBS1, IL18R1, BTF3, EMC7, CDC45, TMEM258, SPOCD1, CTSS, ATP13A3, DKK1, SPC24, PGRMC1, RPL5, TUBB6, TMEM208, RPL32, HSD17B2, HNRNPK, SPATS2L, ENOSF1, SF1, SORBS2, RPS18, IKBIP, NKTR, MND1, TOMM7, CENPE, ACSL4, GSN, IGF2BP2, SH3BP5, UBALD2, LAMTOR5, LMNB2, CD1D, RHOT2, LAMP2, HIPK2, TRA2A, RNF145, TM4SF1, CD59, PSIP1, HSPA8, EIF3A, UBE2H, COL4A5, SFXN3, SPC25, CTPS1, ABCC3, TPST1, HHEX, KIF18A, ANTXR1, TMEM132A, DHRS7, RPN1, PTGIS, BEX1, CKAP2L, TMEM123, CALM2, OGFRL1, ENTPD4, PHLDB1, BDKRB1, SERPINF1, MAP1LC3A, LRRC59, P4HA1, G0S2, TMEM115, OSBPL8, SLBP, CITED2, ATM, RPS23, FBXO2, CNN3, FEZ1, PA2G4, AGAP3, LRCH4, PSRC1, MAD2L1, LEPROTL1, VKORC1, CHMP1B, TMEM98, TNFRSF1A, TMPO, CCN2, OSMR, SELENOT, MDM4, REEP5, HSP90AB1, IGFBP7, FUCA2, TSPAN4, STMN1, FGF2, CXCL1, EIF4B, LRP1, AEBP1, TMEM9, RGCC, PRR11, MMP3, IL11, TUBG1, KLF6, FBN2, AHI1, NDC80, ZNF207, RASA2, P4HB, TMED4, UNC50, IRAK1, YBX1, CDC42, SLC7A7, SRGN, HNRNPH3, CLIC3, GON4L, MMP14, PHC2, CENPH, TSPAN2, CSGALNACT1, MCM7, CCNB2, PRNP, CAP1, GMNN, DMXL2, MEDAG, BGN, COL4A2, EEF1A1, AKAP13, TRIM33, BSG, MSI2, PHGDH, PSMC3IP, BLOC1S4, N4BP2L2, SMAD9, EIF3E, PLIN3, ORC6, MCFD2, CKS2, RAD51AP1, KIFC1, UBR5, STAMBPL1, IGF2BP1, COPZ2, TAGLN2, NR2F1, PNISR, KLF9, KCNE4, HNRNPA3, NUSAP1, RAD21, HMMR, IL1A, HTRA3, PDIA4, SKA2, BIRC3, CRABP2, ANP32B, CCT6A, CTSD, CXCL2, ZBTB35, G3BP2, SELENOM, TMEM179B, DERL2, PITX1, SEPTIN11, PTP4A1, HOXC8, CNIH4, NAP1L1, SNRPA, SRPRA, CDCA2, MSL1, TMT1A, INHBA, CDH13, SMC3, SCARB2, CD320, ACTN1, MAN2C1, FLNC, SPOCK1, DRAP1, GDF15, TSPYL2, CENPN, ANXA2, KIF1B, ZBTB38, PDLIM7, FKBP2, TMED10, LIMCH1, MME, LDHA, SMTN, BTG3, RHOC, CDKN1C, HDGF, CKAP5, CTIF, B4GALT1, MRPL51, HACD1, PGRMC2, SMYD3, MCM3, IDS, PTGES, LMO4, NEFM, TMEM50A, BUB1B, PCDH10, CCNI, CRIP2, LSM3, FTL, ADARB1, CENPU, MAGEH1, BST2, PHF19, MT2A, SDF2L1, ADAMTS5, EWSR1, SERINC1, TMEM158, DENND2B, IGFBP2, MYL12A, IFNAR1, CCN1, GLS, PKD1, MLLT6, GAS1, TNFAIP6, HSPA5, SYNE1, IFITM2, RPS13, TRIM56, ICAM1, NASP, NHERF1, ATP2B1, C12orf57, HSPE1, BIRC5, FAM107B, KIF23, EIF4A2, FBLIM1, RPS6KA2, TAF1D, SLC44A1, CLPTM1, MYL6, CDC20, ALOX5AP, HEPH, SGCB, ALCAM, CSE1L, DHRSX, HES1, HDAC7, TMSB10, DUSP1, RHOBTB3, PDLIM5, RPS3A, FDCSP, RPS4X, MZT2A, TYMS, SERP1, SEPTIN6, CAV1, PCOLCE, FST, CALM1, SMC1A, RPS21, MEIS1, ARL6IP1, RANBP1, COL6A1, ZKSCAN1, SLC25A3, EXOSC8, IGFBP5, DHRS3, RECQL, SLC35B1, MPHOSPH6, PRKAA1, GPATCH2L, MAF, ABHD5, SRSF5, RPS15A, RNASEH2A, ID4, P4HA2, MAOA, TMEM132B, SERINC3, CCNA2, NR4A2, EID1, ECM1, ATXN3, NINJ1, TUSC3, ABCA8, RPS24, RPS6, PFN1, TMEM248, PTTG1, INTS6, CMTM6, OCIAD2, HNRNPDL, PMAIP1, MYOF, CREB3L1, RPL23, XRCC5, PLOD1, NEXN, HIF1A, CCL20, TXN, DERL1, SCD, CARD16, STK38L, HCFC1R1, NECTIN3, S100A11, HACD3, CD47, CAVIN3, KIF14, PRLR, ARLN, WNT5A, HLA-C, COL16A1, CYP1B1, SRSF2, ANP32E, CENPW, SAT2, MAGED1, ARPC2, PPM1G, ARGLU1, NUAK1, MICAL2, PTGES3, SPCS2, USB1, FEN1, MCM5, BAMBI, BMERB1, ZNF280D, GABARAPL1, RAC1, TCF21, MESD, C1orf21, RCN3, COXFA4L3, CHD9, PBX1, SRSF6, SLC39A7, TUG1, TSPAN6, CDC50A, COX14, ACOT7, VIM, GOLGA8A, FAP, MPG, REEP4, ARHGEF12, TFPI2, RPL10A, MRPS18C, IL4R, FBXO8, LY96, RPS25, H2AZ2, NEK2, DMTF1, DPP4, LTBP3, NRP1, KRT8, RPL11, GINS2, ECH1, RPL22L1, CD63

Column: Data_Sheet_3.xlsx-SCLCs-Gene_name
Genes (1762): SLC25A37, SHCBP1, SULF2, SLC39A7, ZNF503, ARGLU1, XRCC5, PSMC3, ALOX5AP, SERP1, DYNLL1, NCOA7, GSN, SNRPA, MYH9, SMC4, KHDRBS1, UXS1, SOX4, NDRG1, SRPX, ZNF605, PMEPA1, NABP1, FTH1, ATRAID, CACYBP, CUTA, TNFRSF12A, HLA-B, TMED7, EIF3H, PCMTD1, RPS7, RRM2, HYAL2, TSPO, CD320, LMO3, UBALD2, E2F1, N4BP2L2, SLC26A6, MAGOHB, D2HGDH, KIFC1, LRPAP1, MICAL2, HERPUD1, PLIN2, CST2, SFPQ, CSRP1, MORF4L2, KLF9, NCAPG, RPS2, MSI2, PLAT, SSR2, IKBKB, CHI3L2, IL33, TMED1, ACOT7, NDUFAB1, HHEX, IRS2, ITGA2, TNRC6A, FAM107B, LMNB2, ERGIC2, KIAA1217, CDKN1A, IDH2, NUF2, GINM1, IGFBP3, XRCC6, ENG, BEX3, MSRB2, KIF2C, GGA1, HSPA8, TMEM14C, RORA, CCPG1, FBXO5, ENC1, KCNMA1, CIBAR1, GGH, RASD1, NINJ1, MGLL, TMEM59, ANTXR2, KLF7, FILIP1L, MYCT1, RHOT2, PIMREG, CDC42EP3, RPN1, TOR1A, EDNRB, SPTSSA, RFC4, CHMP1B, KNSTRN, RPL3, TUBA1B, SGIP1, CCT5, ID1, ACTB, DNAJC2, RCN2, MAML2, RHOBTB3, RNF217, PRNP, GFPT2, SETD5, TMPO, DNAJC1, CCDC14, TECR, TMEM160, KIF14, MCTP2, NCAPG2, TGFBI, CXCR4, PRDX3, KRTCAP2, DSTN, MT-CO3, FAM20C, SPDL1, EWSR1, CENPH, SEPTIN11, APP, CNIH1, SERPINF1, PHF19, HDAC2, ALCAM, MLEC, TM9SF3, ST6GALNAC5, DPYSL2, COX4I1, FNBP4, MTHFS, PSIP1, TGOLN2, TAGLN, LAMTOR5, PRLR, CREB5, MEDAG, C3, CIT, PPP1R15A, PTMS, NFIL3, MXRA7, CDH13, LIMCH1, APMAP, RAI14, PLOD2, ATP2A2, EXT1, CALU, NNMT, XPO1, PTGES, RPL28, GTF2I, OGFRL1, MYADM, COL6A1, DDOST, GAK, FBLIM1, LSM4, JAGN1, PHLDA1, ITGAV, STARD4, LMO4, ACTG2, KIF18A, HSPD1, PFN1, RAC1, CD9, TUBA1A, TPT1, LTBP1, CCN1, HOXB6, C1QBP, ARHGDIB, BSG, CRABP2, SIRAL2, CFLAR, PTS, MYL12B, PDPN, TUBB6, CDT1, SRSF3, PAM, RPA3, RPL26, LAPTM4A, SULF1, BBLN, SAE1, SMTN, ACTR3, DBF4, IKBIP, FN1, BICD1, YIPF5, PTGFRN, MARCKSL1, RPS3, SPARC, CYB5A, TROAP, ALYREF, STC2, CDKN2A, HIPK2, BCL2A1, GOLGA3, CFH, RECQL, SERINC1, UBE2C, CD46, VPS13A, FSTL1, PHC2, SUMO2, PRDX6, TMSB10, RSRP1, LDHB, COL18A1, COL27A1, SELENOK, AP1S2, SNRPF, SAA1, RBM25, MYOF, LSM6, TSC22D4, ETS2, CDCA5, PLK1, ASH1L, MAZ, GAPDH, SLC9D1, IL1R1, OCIAD2, SEC62, PHC3, NEK2, SLC46A3, ATXN3, CD47, MT-ND6, UBE2G2, DMXL2, SNRPB, RPS6, PRKDC, RAD21, NUPR1, ANXA2, PPIC, GADD45B, DIAPH3, CMTM6, EGR1, CEBPD, RPRD1B, ZMYM2, RPN2, PNISR, SPC25, KNL1, SRSF11, TUBG1, CRISPLD2, ACSL1, CREB3L1, GMNN, MT-ND1, ATXN2, RBM3, LTBP3, AURKA, PIAS2, MAF, MRPL32, RBMS1, AHR, SLC75A1, AKAP13, ODF2L, LTAP1, SORBS2, SCN8A, ZNF638, KRT10, SAP30, PPP1R10, MYSM1, TCEAL4, PABPN1, ATP2B1, SMAD9, IFIH1, SNCA, RPS4X, MYOCD, TRAF5, IL32, PSD3, ARL4A, YPEL3, CLPTM1, PGRMC1, PCBP2, S100A4, FSCN1, MLLT6, DUT, GNG11, LAMB1, AHNAK, IGFBP2, HELLS, NDUFA12, SQOR, RPS27, RPL7A, HSPA2, ARLN, TMEM88, COL1A2, FLNA, NFKBIZ, HIF1A, GOLGA8B, RPL14, FBXO32, DERL2, TRAM1, CRTAP, SLC3A2, VCL, BMPER, RCN3, RAMP1, WDR1, CELF2, UBE2N, GJA1, TYRP1, CKS1B, IL1A, SDF2, SLC16A10, GSTO1, SAA2, DTYMK, CENPV, ACTN1, DDIT4, CNN1, HMGB3, RSL1D1, SSR4, MTCH1, DDX39B, CLMP, ATP5F1A, EGFL7, HNRNPH3, MRPS6, KCNE4, C1orf21, RPL22L1, ACKR3, ENO2, SNRPD3, TMSB4X, LSAMP, ATXN1, BMP2, MRPL51, AOPEP, EDIL3, BUB3, TMBIM6, TFPI2, SLC7A2, ECH1, NFAT5, PDLIM2, TMEM179B, NREP, REEP5, ANGPTL4, VGLL4, FAP, H2AX, CEMIP, CALD1, P4HTM, UBXN1, PSMG2, TPM2, CTTN, C11orf96, SETD2, PLIN3, RPS4Y1, RFC2, BCL2L12, TGM2, KCTD16, PCLAF, EIF4A2, RAB3B, PFKP, TK1, ECM1, LOX, RPL41, MTDH, ZNF655, HOXB7, PDE10A, BCAP31, PTGS2, CTSL, SERPINH1, CITED2, THY1, GPX8, COMT, SRRM2, S100A16, GLCCI1, TPM1, IL6ST, HAND2, CFL1, EID1, SCN1B, DERL1, USP1, IGF2BP1, GOLGA8A, MAGED2, KIF23, P3H1, C1R, TCP1, HLA-C, ZBTB35, HERC4, ADAMTS1, HAT1, PRMT1, NDUFC2, PIGT, CALM3, VSIR, LSM3, NEXN, NACA, OSTC, EIF1B, DHRS3, COL4A2, CXCL6, SNRPN, TRIM56, DHRS7, IFITM2, MCRIP1, CXCL2, NPR3, ABHD5, PAWR, RND3, CENPN, VGLL3, HOXC6, TWSG1, FBN2, BANF1, GDF15, OS9, KIF5B, SETX, TMEM115, S100A11, CCND2, TRA2B, PHF21A, CALCOCO1, ADARB1, H3-3A, MME, SMOX, COX8A, PDIA4, ACSL3, TAGLN2, TRPA1, POLR2L, UBE2H, EMP3, PCYOX1, TAF1D, PHLDA2, MPZL1, TYMP, PCNA, ENDOG, CCL7, FHL1, MFAP5, INPPL1, KPNA2, CCDC68, PPM1G, IL1B, NFIB, CDCA2, SCD, HJURP, NFKBIA, CENPA, OST4, TOMM20, PDZRN3, TUG1, PCMT1, GPATCH2L, SYNPO2, FAM89A, NRP1, ZNF280D, PLEKHO1, IL4R, TPI1, TMEM123, EMILIN1, AVPI1, RANGAP1, GK, UNC50, HMGB2, RPS8, ATXN7, NDUFB4, COPZ2, MZF1, EIF3A, B4GALT1, PRC1, GLRX, SLC7A7, IFRD1, PDLIM5, INTS6, TSPAN6, XBP1, IL6, COLEC12, SERPINE2, RPL13A, H6PD, BIRC3, SLC16A3, EMC9, HSD11B1, PTGS1, GPATCH8, SKA2, NTM, AEBP1, ANP32E, CANX, ST13, LSM5, ATP6V0B, CKAP2, TM2D1, MMP2, ARRDC3, CTSC, SMYD3, ZNF207, PBX1, ID2, TMEM205, IRAK3, SLC16A4, VAPA, CIP2A, ATAD2, TSC22D1, SFT2D1, CDK1, SLC5A3, SPAG5, P4HA3, SPRY1, MT1X, IPO5, RPL18, ABCC3, GCLM, NDNF, SERPINE1, AKAP12, MAN2C1, TMBIM4, PARP1, CPD, RPL23A, LENG8, NDUFA13, CENPU, UCHL1, MYL12A, OLFML3, PRSS23, RPL34, GPAM, PTPRN, S100A6, PLAUR, MXRA8, WFDC1, S100A10, RPL35A, FAM111A, UBXN4, RAN, COX20, FMOD, CDC37, SLC2A1, BGN, CDH11, SH3BP5, COL4A6, CLMB, TSPAN2, HSPB6, LUC7L3, HHIP, KRT8, CCN2, CAP1, MMP1, GABBR1, THBS2, HEG1, INHBA, SPOCD1, SPCS1, RBP1, MFGE8, MT1E, RPS25, ILF2, RDH10, SYNM, CCDC69, GNPTAB, GLIPR1, GNAI2, VEGFC, NASP, PAPPA, RASL11A, ADGRL2, TMEM165, UQCC2, CXCL3, CLK1, PCOLCE, SPC24, ENOSF1, CCDC34, TPRKB, CCDC57, MSRB3, USB1, DNAJB9, PKD1, PCNX4, SRGN, CBR3, NAA38, EPC1, F2R, TNFRSF1A, NAA20, TGIF1, CDC42EP5, HSP90AB1, ANAPC5, ATP1B3, FOXM1, RACK1, LRRC17, PLOD1, TMEM109, VMO1, MCFD2, RCN1, TMED4, CAPZB, CSF3, CD14, FHL2, RPL39L, KIF20B, STEAP2, FUT8, KIF11, SQLE, CEP55, RPL23, TOMM7, DNAJC9, BCL9L, PRP4K, GNG5, CARS2, PITX2, DDIT3, ID4, BIRC5, CHCHD2, TMEM248, YBX1, TMEM45A, BCAM, FGF7, ARL6IP1, XYLT1, ADGRL4, SGO1, CXCL5, FLNC, TPX2, RPL6, CNN2, RHEB, MACF1, RPS13, PTGIS, NT5E, TSPAN4, ANTXR1, LSM8, PSRC1, RDX, CD200, PTX3, CARHSP1, POC1A, EIF1AX, ATP5MG, NUCKS1, TMEM50A, MT-CO1, LASP1, EHBP1L1, BEX1, DEGS1, COL1A1, DENND2B, CCT6A, VCAN, DNMT1, PGAM1, SLC39A10, RHOA, LMO7, RPL5, SGK1, ANXA5, SOX17, NPM1, LUM, CCDC71L, CCNB2, SLC25A36, LURAP1L, PLSCR4, CENPK, KDELR1, UBE2S, CTSZ, RPS5, LMAN1, CYP1B1, KTN1, STMN1, COTL1, PDK4, GAREM1, RSL24D1, CTSB, BTF3, ACTA2, NECTIN2, FKBP2, RPS21, NDC80, TMX4, COL5A2, CKAP2L, PSMC3IP, AFAP1, KIF1B, SPOCK1, JAK1, TMEM9, HNRNPAB, APOE, PLAU, JCAD, IFITM3, TNFRSF21, SPCS2, RRAS, IMPA2, OGT, SUGP2, PF4V1, CD248, CD81, MINDY2, LEPROTL1, SSR1, ZKSCAN1, VKORC1, NR2F1, CD59, VPS29, CLIC1, GAS1, SYNGR1, GON4L, FABP5, STOM, C2CD4A, PLD3, ATP6V1G1, CBX5, SDCBP, STAT2, PLS3, PDGFRL, CLNS1A, ISG15, TTC14, ZNF721, PLK2, RPS19, EGFR, ERP44, CD44, LMNA, PTAR1, WSB1, LMAN2, COL7A1, IGFBP6, SOD2, TXNRD1, POLK, TBX3, NRP2, JUNB, CSGALNACT1, SQSTM1, KCTD20, G3BP1, PRKAA1, NUDT4, TRIP13, MBD4, ARPC2, H3-3B, CDCP1, TPM4, SGO2, DNAJC15, NCAPD2, SELENOT, RHOB, SYNE1, TIMP2, RPL12, NEFM, HACD1, GNB2, TCF4, SEMA3A, HEPH, NSD2, EREG, CKS2, TRIM33, CRIP2, ITGB5, RNF145, EPAS1, CDCA8, DPYSL3, SDF2L1, MZT1, MYLK, COXFA4L2, SMC1A, HAS2, CTHRC1, FOXD1, ARL17A, HMGA1, WWTR1, HCFC1R1, BLOC1S4, PTMA, ACTG1, GALNT2, KRT18, COL8A1, BST2, NDN, FDCSP, QPCT, G3BP2, DEPDC1, MLXIP, CCNL1, BICC1, FEN1, TIA1, TNFAIP6, LRCH4, RPL39, MARCKS, BUB1B, KCNMB4, CENPE, HNRNPR, SDC4, C12orf75, TMEM98, CDC42, MAP4K4, HDAC7, ID3, TRABD, LAMP2, MDM4, LAMA4, SPHK1, LDHA, KIF4A, PPIB, SLC40A1, ATP6AP2, TUFM, MCM7, PRDX4, SAT1, ABRACL, CCNA2, DUSP4, IFI27L2, SFRP1, PDGFRA, TANC2, SLC1A5, CLIC3, PRXL2A, SYPL1, RAB2A, SLC2A4RG, COL16A1, RPS10, CCNI, ANAPC11, FLNB, RNASEH2A, ADD3, RPS24, YWHAZ, ATM, IFNAR1, SGCB, CCNB1, BRWD1, CAV2, COXFA4L3, YIPF3, CLDN11, AMIGO2, CCDC85B, SON, SELENOM, POGZ, RRM1, HMGN2, NISCH, SRPRB, ENTPD4, TTK, IL13RA2, TYMS, ARHGEF10, PCDH10, ARID5B, RCAN1, TMEM158, ZWINT, HSPE1, FLT1, IER3, DARS1, HYI, DYNLT1, ANLN, HSBP1L1, MAN1A1, EMC7, FBLN1, SLC25A3, CENPF, PKM, IQGAP1, ASAH1, ABCA8, STING1, RPS23, TNFRSF11B, IDS, NOP53, CNPY2, ZNF292, ATP5MC2, NQO1, PPP1R12C, WNT5A, NFATC4, FBXO22, METRNL, HNRNPU, CD1D, NRG1, C1S, F3, MAP1B, CDC25B, CLEC11A, CAVIN3, DPP4, DLGAP5, GTSE1, P4HA2, FKBP7, ERRFI1, ALDH2, AKAP9, XRN2, TXN, FTL, COL5A1, BDKRB1, EHD2, TM9SF2, RTL8C, EIF3E, NDUFA2, SAT2, ARPC5, HLA-A, THBS1, IGF2BP2, YWHAQ, PTTG1, ATP13A3, SEC11C, NCSTN, AURKB, MEST, SEC63, KDELR2, MYL9, RANBP1, SAR1B, ERLEC1, RPS12, HEXB, DKK3, PTK7, EFEMP2, NETO2, BCAP29, ALG5, HSPB1, MESD, APEX1, DBNL, NFATC2IP, HOMER3, AHI1, RPL32, PTGES3, KIF22, BASP1, FAM3C, VAMP5, RPS3A, BAX, IFI27L1, MIS18BP1, HOXC8, CENPM, CASP1, METTL9, RPS14, LPXN, TRA2A, ST3GAL1, CDKN3, DAD1, IL33R, IFT25, SLX9, CCNL2, AKR1B1, TACC3, JUN, SRSF2, PRRX1, RNF13, CLSPN, HNRNPK, ASPM, ARL6IP5, STC1, PGRMC2, TPM3, IL18R1, CCL20, FBXO2, C12orf57, GAS6, CEBPB, DNAJB11, SPATS2L, DRAP1, SRSF7, SSR3, NUP37, VIM, ARHGAP11A, TLN1, GREM1, PDIA3, STEAP1, ABCA6, KLF6, SMC2, EIF4B, HNRNPDL, FBXO8, DPP7, RPL10, TM4SF1, DKK1, TREM1, NPC2, TIMP3, H4C3, ANGPT1, PNRC1, PITX1, MYH10, SH3GLB1, RPL30, IGFBP5, RASIP1, PSAP, LIF, EEF2, MMP14, SH3BGRL, PON2, GPX3, RHOU, IGFBP7, CNIH4, MT2A, NME4, CHRM2, CYB5R3, HSD17B2, MGST2, CDK5RAP3, PAICS, FIBIN, LEPROT, GLS, FAT1, EEF1B2, CD55, SLC39A6, HSPG2, DBI, TSPAN13, DGKH, SNAP25, AXL, REEP4, DEK, DIXDC1, RIPOR3, RBM6, FARP1, SELENOS, NT5DC2, RPS27A, SRSF10, VASN, RPL29, LAYN, MSL1, RBM39, LIMA1, UBR5, ITM2B, SPON2, MID1, ARFGAP1, H2AZ1, SH3BGRL3, RBM5, SELENOP, SPTBN1, ANGPTL2, ANP32B, COXFA4, TMEM258, RUNX1, CDKN1C, MPG, TPBG, DNAJA1, MKLN1, HSP90AA1, SERPING1, MDH1, YWHAH, APLP2, FOXF1, FGFR1OP2, CCDC80, ADAMTS5, VDAC3, TMEM208, TWIST2, TFRC, MSN, CDC20, HTRA3, CAMLG, LUC7L, GRN, CDC45, HNRNPF, ARID3A, SMIM3, FAU, TMED2, TMEM147, PRR11, ANKLE2, OGA, ADM, HES1, PXDN, PRSS12, COL6A3, EFEMP1, CD151, KRT7, TMED9, LRP1, PHGDH, RAET1G, CXCL1, ACSL4, EIF4G1, MINPP1, PPP1R14B, HLA-E, MRPS18C, MYO9B, NHERF1, OCIAD1, EDN1, SERBP1, CENPW, TMCO1, LIMS1, PMAIP1, NAMPT, CPE, NDUFB11, HINT1, PRKAR2B, MYL6, CKAP5, CNN3, ADAM19, ITPRIP, DLK1, ABHD17C, CFL2, SPG7, SEC61B, RASA2, FUS, NPTN, DDX39A, TMEM132A, TOP2A, EXOSC8, VEGFA, TMED5, SLC38A2, STAU1, TOP1, SMG1, RPS16, OTUD7B, RPS6KA2, PDLIM3, RPL36AL, CXCL8, TIMP1, MEIS1, SHPRH, EIF5A, BMERB1, FGF2, FEZ1, HMGN1, MMD, BSDC1, TXNDC12, SH3PXD2A, TMEM176B, CST3, NME3, NUAK1, PPA1, CTSF, SCARB2, AFF4, MAPRE1, GYPC, DAAM1, TMED10, ATP1B1, ITGB1, SLC35B1, DCBLD2, FSTL3, TSPYL2, HTRA1, MGST1, DYNC2I2, GPX4, CCDC47, SERINC3, PRRX2, DDRGK1, AGTRAP, CAV1, ANXA6, SREK1, PCSK7, NUCB2, CREBZF, HP1BP3, HM13, PTN, SYNCRIP, MIB2, C2CD4B, CALR, ODC1, DUSP1, ARHGDIA, PLP2, NR2F2, TEAD1, OSMR, EPRS1, COL4A1, GPX1, LRP10, COMMD4, EEF1A1, TUBB, IRAK1, SACK1D, CKAP4, ATP1A1, DNAJC3, CYBA, CTPS1, SRSF5, LRRC59, UPP1, BUB1, PDIA6, SRP9, POLR2J3, MFAP4, COX14, B4GAT1, AGAP3, FAM174A, CSRP2, DHRSX, COL4A5, MAD2L1, EMC4, CARD16, LGALS3BP, TUBA1C, CXCL12, SNRNP70, TBX2, GABARAPL1, ATP6V0E1, ORC6, MANF, KLF13, SFXN3, CYCS, CAVIN1, CACNG8, FANCI, NAP1L1, IPO7, SEPTIN6, BEX4, COLEC10, ZMIZ2, CERCAM, RTN4, SRPRA, ZRANB2, UFM1, NAV1, CHPF, HNRNPD, ITGA5, RACGAP1, NKTR, PGK1, TRIOBP, P4HA1, EMC3, HMGB1, RPS9, CAPN2, KPNB1, FOS, RPS18, CSE1L, SLC44A1, LAMC1, RARRES2, BAMBI, RPL4, CMC2, NFE2L2, FAM133B, RGCC, TGFB1I1, SAMD4A, SNRPD1, RPL7, MAP1LC3A, SET, SIVA1, MEIS2, TNS1, TMEM132B, B2M, GLIPR2, CENPQ, KDELR3, LSM7, VMP1, ANKZF1, EZR, CXCL14, CIRBP, JPT1, CD82, NR4A2, RPL11, ECT2, CTSD, G0S2, DST, PLPP3, PDLIM7, NUCB1, SEC11A, RPS15A, TCF21, C1GALT1C1, DDX17, MAOA, EMP2, ADAMTS6, LY96, MICOS10, MND1, KLHL36, PPP1R3C, IL11, P4HB, WIPI1, PBK, MSMO1, MYC, CTSS, TGFBR1, PABPC1, MPHOSPH6, WLS, BPGM, HDGF, TMEM106C, CTSK, CD164, ICAM1, DRAM1, CDCA3, MCM3, DHFR, LMOD1, LOXL2, ADAM9, DAB2, MFAP2, COL6A2, TPST1, CALM2, ERO1A, ARHGAP5, DCN, TMT1A, SCG5, POP7, HSP90B1, UBE2T, PDCD6, PTP4A1, CCL2, TEX264, PGP, ERP29, ZBTB38, CAMK2N1, GINS2, CPEB4, AP5Z1, FBN1, MBNL1, TFPI, PLPP4, STAMBPL1, DDAH2, LRR1, CLIC4, ACTN4, PSMD2, NBL1, CALM1, GGNBP2, POSTN, COL3A1, MMP3, PTTG1IP, MT-ATP6, IGF1, IFI27, POLD2, CDH2, NUFIP2, IL24, FUCA2, MCM5, HOXB3, ISOC1, CBLB, YWHAB, ANPEP, TUSC3, ITGA11, ATP2C1, RER1, NECTIN3, DDAH1, MGP, ACTR2, CD63, SLC25A5, ULK1, SARAF, PPIA, POU2F2, NUCLEOLIN, FCGRT, SNRPG, HMGA2, SELENOW, PA2G4, SMC3, MYO10, SGCE, DEPP1, ENO1, PALLD, CTSA, NDFIP1, GNAI1, AREG, ENAH, CHD9, RPS27L, GBE1, SF1, TNC, CDC50A, PDK1, HACD3, BTG1, FXYD5, COL11A1, QSOX1, NUDC, EBPL, ZNF587, AGO3, MDK, NPEPPS, HNRNPA2B1, MELK, ITM2C, CRIM1, RABAC1, RAB31, PHLDB1, CTIF, STK38L, MKI67, LGALS1, HNRNPA3, RTN3, GPC3, IGFBP4, MAGED1, DMTF1, TUBB4B, COL12A1, GPNMB, CCND1, MZT2A, RHOC, BDNF, H2AZ2, SORT1, ACADVL, VPS53, LMCD1, RPL10A, ARHGEF12, HSPA5, SRSF6, SMS, CRYAB, SURF4, MAGEH1, FST, SLC17A9, SMARCD3, SLBP, HMMR, ANXA1, CHI3L1, LGALS3, PHLDB2, RAD51AP1, BPNT2, MYDGF, CKLF, CD99, CCK, BTG3, RSPO3, NUDT1, IGF2, BNIP3L, LTBP2, YIPF6, DSEL, HNRNPM, HNRNPA1, FADS1, BCO2, ITGA1, OSBPL8, NUSAP1
